Paper: PMC8971500
Source: Rummagene, which extracts columns of genes from supplementary tables. Genes are given as human symbols even where the study used another organism, and not in the table's order.

Column: 41598_2022_Article_9494.nxml--Tumor
Caption: The relevant targets from previous sections were first demonstrated in Table **2**  Supposed role of AP-2α and AP-2γ in cancer based on genes that met the study requirementsBLCADPP6COL7A1UnfavorableTMEM59LKRT14FavorableEMX2ESCANTSR1ARXCOL4A3
Genes (8): COL4A3 EMX2 COL7A1 ARX DPP6 KRT14 TMEM59L NTSR1
